Paper: PMC12203412
Source: Rummagene, which extracts columns of genes from supplementary tables. Genes are given as human symbols even where the study used another organism, and not in the table's order.

Column: JCMM-29-e70669-s001.xlsx-supplementary_table_1-Unnamed_1
Genes (22): ARID3A, FABP5, STC1, NUP50, RACGAP1, H2AX, HBB, G6PD, STMN1, VCAN, CCNA2, RFC4, PLOD2, KIF2C, DDX39A, TKT, PFKP, EHMT2, EFNA3, MKI67, HMGA1, PKM
